Paper: PMC11760318
Gene lists read by software from the paper's tables and supplementary files (Rummagene). Names were converted to human gene symbols, whatever the organism studied; row order is not kept.

Column: main.nxml-Table_4-Gene_symbol
Genes (19): SEMA3C, ITPR3, RERG, KCNA5, GALNT15, CORO1C, FBXO40, ASTL, THY1, COL6A2, VPS45, ANKRD34C, ANKS1B, DRD4, COL6A3, HBB, CHAD, SFTPA1, OSTN

Column: mmc1.xlsx-Supplementary_Table_S3-Unnamed_1
Genes (79): TSPAN10, SEMA4A, TIMELESS, GLRX, TUBB2A, BAHCC1, CUX1, AGAP2, PGRMC1, UTP4, LRAT, C15orf40, ZBTB11, CDK5R1, SHKBP1, ZFYVE28, TUT1, C8orf82, KIF22, BRD3OS, SREBF1, SMPD1, TNFRSF11A, PCGF1, BMPER, SORT1, VPS9D1, AGO3, GRK5, AGBL5, INA, ZNF704, ITGA7, MYO1G, NEU4, HCFC1, WNK1, KIAA1614, RELA, RPS6KB2, PPAN, PDE2A, MAP7D1, TKFC, WNK3, HUWE1, IGLL5, GPAA1, USP19, KCNH6, KDM5C, TLR2, HSF1, DNAH7, CCL3, KLK13, MT-ATP6, POLD2, ZBTB40, TUBB, ARHGAP30, EPHX2, C1orf115, FHOD3, GLRX5, PLOD1, CARNS1, LMF2, ANKLE1, SHANK1, MRPL12, ADAM15, HS6ST1, PRKAG1, POLA2, H2BC21, RBPMS2, LGI4, CHTF8

Column: mmc4.xls-sheet_1-Unnamed_18
Genes (850): MEIS1, SPEF2, FGF8, FBLN2, SPARC, PI16, SH3BP2, PTGS1, TF, LVRN, ADH1A, CHRNA10, CXCL8, BMP1, APRT, ENPP1, DCPS, RASGRF1, COL4A1, PLXNA4, MCM5, NUP133, LPXN, ELOVL1, SMYD5, MSX2, RAB3C, DPYSL3, NRCAM, MAD2L1BP, ENTPD3, IL1R1, PGM3, PTGES, CPSF4L, SLC36A1, GFRA4, SLC6A1, FGF7, SDK2, ITK, TIMM8A, FAM180A, SSUH2, MX1, CA2, ASPN, PLEKHH2, MYL9, IQSEC3, MOB3B, EML1, COL2A1, KCNQ3, ADORA1, HEMK1, NECAB1, ADGRG1, PCDH17, OGN, MED1, RXFP1, MYB, CAPN8, MYH11, GGT1, DRG2, PPM1J, MTCH2, CCDC88C, LPP, CD200R1, OPRL1, PTPRZ1, AQP1, PDE3A, ANGPTL1, RORB, FAM228B, PRSS35, NIBAN1, CSRP1, PDE3B, HTRA3, LIPH, MYO1D, CCL4, FGFR4, KCNMB1, SLC26A11, TDRD5, SLC2A9, CALHM5, ACE, BPI, APBA3, IRF6, PEBP4, ACTR5, MRTFB, SLC38A12, SOD3, NUAK2, SLC16A12, ZNF142, CHRNA7, PPP1R12B, LMNB2, SVIL, GXYLT2, LGI3, MBP, OPN3, SYNE1, LAMA4, ANKZF1, FA2H, DGKB, ACTG2, SPEG, FMOD, PRRX1, SLC2A12, C1orf210, KLF4, SERPINB2, CAV1, FZD7, CYP2W1, ACTA2, STEAP1, AUTS2, BDKRB2, TFRC, SYNC, C1QTNF7, TBC1D22B, STARD9, ANPEP, DUSP1, SPOCK1, DMRTB1, PHAX, NEXN, VCAN, CAST, DUOX2, S100B, SOAT1, CACNG5, MTHFD2, SAA1, SNED1, HHLA2, ANGPTL5, ALDH1A3, EGLN3, EEA1, NIPAL3, TLR1, BMP6, FSTL1, FDX1, FAIM2, OMG, KLHL4, LOX, DBF4B, ANGPTL7, DOLPP1, AKAIN1, AHSG, NCF4, FANCG, ZNG1A, CALD1, CA8, MADCAM1, MUSTN1, CLDN3, RERG, CYP26A1, DOK4, CRIP1, RFESD, RGS1, KCNA5, ANXA2, SHROOM3, AQP10, LHFPL5, VIL1, SLC68A1, VGLL1, LANCL2, WNT3A, ACAP3, STXBP4, LY86, GALNT3, GAL, ASTL, GALR1, TMEM70, SRD5A2, RFX6, SLC26A8, SLC1A2, ATP6V0A1, TMEM79, PRKAR1B, NOX1, B3GNT4, CDKN1A, PCDHAC1, CCDC102B, CDH19, DARS2, MSMB, CSF2RA, SEMA3C, TGFBR2, CHIA, VPREB3, RSPO1, ARMC3, PTGDS, EGR1, SSC5D, CAP2, GOLGB1, SFTPA1, BTC, PPP1R12A, UNC45B, MLKL, UNC13D, HBB, KCNAB1, STK35, SLCO2A1, SEC14L2, DGKH, SCG2, DHX33, IRAG1, ITGA7, TNS1, ZNF488, IL15, DBH, LRRIQ1, ISM1, CD44, CHMP6, PODXL2, SLC43A3, P2RY1, UBASH3B, TSEN54, RHOQ, ANGPTL2, CTLA4, ABI3BP, THY1, GAB2, RAB4A, SERPINF2, TOX, DDX60, FGL2, CFAP61, NSUN4, MLH3, TMEM179, VEPH1, LCP2, RAB9B, GCGR, MAN1A1, TBXT, CDH7, TEX2, KCNQ5, MISP, ADAM28, SMOC2, LBH, TENT5C, CCL8, TMEM106C, ABCB9, PARVA, RPP25L, ADAMTSL1, FGD4, CDC42SE1, MYOCD, C3, STMN2, ATP1A2, CLEC2D, CHGA, IL7R, TMCC3, FBN1, RALGAPA1, ST8SIA2, PECAM1, BCL10, PRDM6, SAMD9L, MYO1C, SOWAHD, CDK3, N4BP3, MYOC, KRT14, C9, PRUNE2, GPX7, SGPL1, COL28A1, MTUS2, CD274, P2RX1, ENPP6, ADAP1, ENTPD8, S100A4, MYBPH, PTPRC, KCNMA1, RAVER2, VCAM1, FRMD6, PLEKHO2, SLC38A4, VNN1, DERL2, RPGR, CCN1, PRSS23, ARHGAP20, TBR1, CFH, SLC6A2, TPCN2, ADAMTS14, MRC1, SLC6A15, C10orf90, NMRK1, ARHGEF38, RIMBP2, SOX10, ONECUT1, CHST8, PHLDB1, LECT2, VPS45, FNDC1, NLGN4X, MYRF, AHR, GLIPR2, CHAD, NEUROD4, FAT2, RGS18, ADAMTS2, S100A9, VWC2, ROCK2, PTHLH, HAGHL, CHKA, GIPC1, SGCE, MBNL1, CHRNB4, FAM107A, PLIN3, SLC4A1, TTI2, ATP6V0A4, CACNA1C, PCOLCE2, RALGAPB, TESK1, GOLIM4, RASSF3, CD200, HNMT, FAM81A, SLC9A2, FANCE, TPGS1, HOMER3, SLC25A4, APOA1, SYNM, S100A1, FAAH, GPR35, SLC28A1, CWC27, B3GALT2, CCDC69, SLA, ZNF346, ACOT7, CNNM1, PHF19, MMP17, MMRN2, UBTD2, MGP, NFATC1, DCT, DDC, TSPAN1, PLEKHS1, AK4, ATP7B, WNT5A, APC2, GLIPR1, KLHDC8B, METTL13, MERTK, KCNJ10, PACS2, PALLD, SCNN1A, CCL3, CLIC3, GJB7, CASQ2, EVI2A, LUM, SYT5, DES, DCSTAMP, ACTN1, TAGLN3, GOLM1, LAMC2, SCRG1, SLC26A9, ZC3H18, TLL1, PDE5A, OXTR, MCUB, LTC4S, LZTS3, FAP, CHAT, GRAMD2A, CDO1, RPL14, MUC15, NTN1, CDH13, LIMS2, NPY, SPIC, ITGA11, DCN, KCNU1, GPR37, PNISR, SH3RF2, GCNT4, EPRS1, ALPK3, GPR137C, BMERB1, TBX18, GEMIN6, MAP2, SYT10, IL17REL, LYG2, PPFIA4, TNXB, PDGFD, KIAA1671, PLAC9, GNB3, SLC35D3, TENT5A, HTR2A, NCDN, LACC1, MYO18B, ACTA1, DPT, NCALD, ST3GAL5, DRC10, CLDN1, MRGPRD, ENTPD2, ILDR1, IL22RA1, CPEB1, ZNF777, EFCC1, AP3S2, RELN, SLC4A11, CCDC174, CCDC88A, LOXL1, COL6A2, LUC7L, PLK3, PI4K2A, RD3, LCT, DRAXIN, ANKRD12, RASD2, NCS1, NUGGC, TSPAN19, NPY4R2, MAPK13, SLC29A3, ZEB1, ORAI2, NTS, RLBP1, MRPL17, TUBB3, ASB1, DMD, JOSD1, COL6A1, SERTAD4, GFI1B, DUSP14, CHMP2B, ANO7, DHDDS, NT5C2, OLFML2B, TFF1, PRKCQ, DRP2, STS, MGAT5B, BTBD2, IFIH1, DCLK1, SULF1, AKAP9, MTMR9, LCA5, CEP290, HOPX, CPED1, ATG16L1, MRPL28, MYOM3, BID, RPL38, CENPO, P2RY10, COL3A1, PPBP, MMRN1, ZFP91, FBXL22, DAAM2, DOK2, ANKRD26, FKBP7, HIVEP2, COL6A3, TXK, VWA3B, BCO1, TNMD, AHNAK2, PRAG1, LAMB3, TTLL4, TNFAIP6, HSPB1, NMUR1, CORO1C, TFAP2B, EEFSEC, CCR7, STEAP4, SH3GLB2, LYZ, DNAH7, NR0B1, PLCB4, COL10A1, CAPN2, TPPP3, ROCK1, LIF, CARD11, CACNA1E, GEM, TRIP11, CD226, KIAA0408, TRPV6, CLEC3B, GALNT15, ADORA2B, PHACTR4, CYB561, TMEM132C, C1QTNF3, CMTM8, ADRA1A, CTSE, HRH3, STC1, GPR183, WASF3, CFAP206, ACTC1, GPER1, SRSF11, SPOP, PLP1, TRPC4, ADGRV1, DNAH12, ADGRA3, KANK4, C1R, CCN2, KIF21A, GABRA2, SFRP1, KLHL12, EDEM1, ART4, SLAIN2, ARL13B, MYOF, RPL15, BOK, MXRA5, MICALL2, MYO10, FBXW5, ASS1, C5, CSRP2, REV3L, HECW1, CMYA5, RPL3L, VWA3A, CHRDL1, GSC, CARMIL2, CERS1, KRT74, DNAH5, CCL14, ZEB2, DNAI3, CCDC80, SNAP25, EMILIN2, TRIOBP, ZDHHC16, MAN2C1, EPB41L3, IFRD2, MTMR8, HAPLN1, PRG4, GABRP, FAT3, NTHL1, MUC5AC, SYTL2, SORBS1, SLC6A4, TNC, VMO1, LRRC66, ADD2, HRH2, STMN3, MEGF10, SNX1, GPR65, UGT8, NECAB3, CREB5, CCDC125, PDLIM1, ZNF831, GSN, SLC35C1, IGFBP7, PLCH1, ATF3, MPP7, CASTOR1, ANOS1, DUSP4, ANGPTL3, ASPH, ALCAM, STIMATE, PRRX2, PM20D1, GPLD1, EPB42, ANKRD34C, PIGR, WNT2B, MACC1, SLC35F1, COLEC10, AICDA, THNSL1, HPSE2, LAMP3, GRXCR2, LMO7, ATP13A5, BPTF, TBC1D13, BDKRB1, LLGL1, BAG2, CDC20, EGF, SPR, CST3, NT5E, VEZF1, ANO6, HIGD1A, MREG, HHIP, ITGA4, DTX2, EPHA6, ALOX5AP, CAPN9, EMP1, MECOM, FBXO40, INHBA, XKR8, GLRX, CLEC4E, PDLIM7, ESCO2, CECR2, CWH43, ITPR3, PLXNB1, BBS4, GRHL2, CST7, SFTPA2, ZDHHC18, CHGB, CSMD3, IL16, NKX6-2, SV2C, MEGF6, RASSF9, ASB13, RADIL, ADGRG6, DMBX1, FABP4, FAM117A, PLCE1, GRAMD1C, UPK1B, EVPL, CENPT, MATN2, PCNT, LY75, MAFG, FERMT1, C6orf132, ADCY3, CLDN12, POPDC1, NPAS2, CD3E, VPS13A, CLIC6, ANGPT1, S100A6, RYR3, FOXP1, FKBP9, KCNK3, PODN, DNAH10, KLHL23, RETREG3, FAS, COMP, ANTXR1, LRP4, HS3ST4, PATZ1, PTAFR, DND1, CHRM2, TGM3, PHETA1, RASEF, DSCAML1, CYP3A7, GOLGA4, OSTN, MIEF2, FGF1, TMEM39B, GSTO1, HMCN2, TRIM54, MOGAT2, TH, RGS5, SZT2, PDXP, SMIM14, CHMP7, FAM13B, MEOX2, SEC22C, PTCHD1, MLEC
